Source: Rummagene, which extracts columns of genes from supplementary tables. Genes are given as human symbols even where the study used another organism, and not in the table's order.

Genes (46): APC ART3 BCL11A CADM2 CBX8 CELF4 DNM3 DPYD EMP1 ERAP1 EXD3 EXOC4 FARP1 FOXP1 GABRA6 GPR26 GRIN2A GRM5 HERC1 HTR1A HTR1F ILF3 IMMP2L INKA2 LINGO1 MARCHF10 MKRN1 MLF2 MST1R MYO1H NR4A2 NSUN3 PACS1 PDSS2 PHACTR1 PPARD RGS12 RIT2 SCN2A SMARCA2 TESC TLR4 VRK1 VWC2L ZBTB20 ZBTB46
Column: medi-103-e40099.nxml-Table_1-Nearest_gene

Paper: PMC11521079
